Paper: PMC11557854
Gene lists read by software from the paper's tables and supplementary files (Rummagene). Names were converted to human gene symbols, whatever the organism studied; row order is not kept.

Column: 44154_2024_189_MOESM2_ESM.xlsx-Table_S4-Table_S4_The_GO_analysis_of_all_differentially_expressed_genes_in_each_cell_cluster; 44154_2024_189_MOESM2_ESM.xlsx-Table_S5-Unnamed_5
Genes (9): C12orf57, C2, C3, C4A, C5, C6, C7, C9, SUPT20H
